Source: Rummagene, which extracts columns of genes from supplementary tables. Genes are given as human symbols even where the study used another organism, and not in the table's order.

Genes (8): ARMCX3 B2M BTK GAPDH IL6 PLD3 STX4 VPS26A
Column: ACEL-19-e13079-s001.docx-2-Gene
Caption: 8 months (or when the humane end points were reached, as described in Table **S1**)  Click here for additional data file

Paper: PMC6974713
